Paper: PMC10897489 (part 4 of 4)
Gene lists read by software from the paper's tables and supplementary files (Rummagene). Names were converted to human gene symbols, whatever the organism studied; row order is not kept.

Column: 44319_2023_43_MOESM2_ESM.xlsx-Fig_EV4B-id_query
Genes (2156): AAAS, AARS1, AATF, ABCB10, ABCB6, ABCB7, ABCC1, ABCD1, ABCD3, ABCE1, ABCF1, ABCF2, ABHD12, ACACA, ACAD9, ACADVL, ACAT1, ACBD3, ACBD5, ACIN1, ACLY, ACOT8, ACP1, ACP2, ACSL3, ACSL4, ACTA1, ACTB, ACTG1, ACTL6A, ACTL8, ACTN1, ACTN4, ACTR1A, ACTR2, ACTR3, ADAM10, ADAM9, ADAR, ADI1, ADNP, ADPGK, ADSS2, AFAP1, AFG2A, AFG3L2, AGK, AGPS, AGRN, AGTPBP1, AGTRAP, AHCTF1, AHCY, AHCYL1, AHNAK, AHSA1, AIFM1, AIMP1, AIMP2, AIP, AK2, AKAP1, AKAP12, AKAP13, AKAP8, AKAP8L, ALB, ALCAM, ALDH18A1, ALDH3A2, ALDH7A1, ALDOA, ALG1, ALG2, ALG5, ALPI, ALYREF, AMMECR1, ANAPC7, ANKFY1, ANP32A, ANP32B, ANP32E, ANXA1, ANXA11, ANXA2, ANXA5, ANXA7, AP1B1, AP1G1, AP1M1, AP1S1, AP2A1, AP2A2, AP2B1, AP2M1, AP2S1, AP3B1, AP3D1, AP3M1, APMAP, APOBEC3C, APOL2, APOO, APOOL, APPL1, AQR, ARAF, ARCN1, ARF3, ARF4, ARFGAP1, ARFGEF2, ARFIP2, ARG1, ARGLU1, ARHGAP17, ARHGDIA, ARHGEF2, ARL1, ARL6IP4, ARL6IP5, ARL8A, ARL8B, ARMCX3, ARPC3, ARPC4, ASCC3, ASNS, ASPH, ASS1, ATAD1, ATAD3A, ATAD3B, ATL2, ATL3, ATOX1, ATP11C, ATP13A1, ATP1A1, ATP1B1, ATP1B3, ATP2A2, ATP2B1, ATP2B4, ATP2C1, ATP5F1A, ATP5F1B, ATP5F1C, ATP5F1D, ATP5F1E, ATP5ME, ATP5MF, ATP5MG, ATP5MJ, ATP5MK, ATP5PB, ATP5PD, ATP5PF, ATP5PO, ATP6AP1, ATP6AP2, ATP6V1A, ATP6V1H, ATR, ATXN10, ATXN2L, AUP1, AURKA, AZGP1, B2M, B3GAT3, B4GALT1, BAG2, BAG3, BAG6, BAIAP2, BAIAP2L1, BASP1, BAX, BCAM, BCAP31, BCAS2, BCL2L13, BCLAF1, BCS1L, BET1, BID, BIRC6, BLMH, BMS1, BNIP1, BOLA1, BOLA2, BOP1, BPNT2, BRAT1, BRI3BP, BRIX1, BSG, BST2, BTF3, BUB3, BYSL, BZW1, BZW2, C11orf98, C1QBP, C1orf35, C5orf15, CACYBP, CAD, CALM2, CALML5, CALR, CALU, CAMK2G, CAND1, CANX, CAP1, CAPN1, CAPNS1, CAPRIN1, CAPZA1, CAPZA2, CAPZB, CARHSP1, CARM1, CARMIL1, CARS1, CASP14, CAST, CAT, CAV1, CAVIN1, CBX3, CCAR1, CCAR2, CCDC47, CCDC51, CCNT1, CCS, CCT2, CCT3, CCT4, CCT5, CCT6A, CCT7, CCT8, CD151, CD276, CD2BP2, CD320, CD44, CD46, CD47, CD55, CD59, CD63, CD81, CD9, CDA, CDC27, CDC37, CDC42, CDC5L, CDC73, CDK1, CDK2, CDK5, CDK9, CDSN, CEBPZ, CELF1, CERS2, CFL1, CHCHD3, CHD4, CHD8, CHERP, CHLSN, CHMP1A, CHMP6, CHORDC1, CHTOP, CIAO1, CIAO2B, CIAPIN1, CISD1, CISD2, CKAP4, CKAP5, CKB, CLCC1, CLIC1, CLPTM1, CLPTM1L, CLPX, CLTA, CLTB, CLTC, CLUH, CMBL, CMC1, CMC4, CMPK1, CMSS1, CNIH4, CNN2, CNN3, CNOT1, CNOT12, CNP, CNPY2, COA3, COASY, COL8A1, COLGALT1, COMT, COPA, COPB1, COPB2, COPE, COPG1, COPG2, COPS3, CORO1C, COX15, COX17, COX20, COX4I1, COX5A, COX5B, COX6A1, COX6B1, COX6C, COX7A2, COX7A2L, COX7C, COXFA4, CPS1, CPSF1, CPSF2, CPT1A, CPT2, CPVL, CRKL, CROCC, CRYBA1, CSDE1, CSE1L, CSK, CSNK2A1, CSNK2A2, CSNK2B, CSRP1, CSRP2, CSTB, CSTF1, CSTF2, CT45A1, CTBP2, CTNNA1, CTNND1, CTPS1, CTPS2, CTR9, CTSB, CTSC, CTSD, CTSZ, CTTN, CUL4A, CYB5B, CYB5R1, CYB5R3, CYC1, CYFIP1, CYP51A1, DAB2, DAD1, DAG1, DAGLB, DARS1, DBN1, DCAF1, DCAF13, DCD, DCTN1, DCTN2, DCTPP1, DDB1, DDOST, DDRGK1, DDX1, DDX17, DDX18, DDX19A, DDX20, DDX21, DDX23, DDX24, DDX27, DDX31, DDX39B, DDX3X, DDX42, DDX46, DDX47, DDX5, DDX50, DDX52, DDX54, DDX56, DDX6, DECR2, DEK, DFFA, DHCR24, DHCR7, DHODH, DHRS1, DHRS3, DHRS7, DHX15, DHX16, DHX30, DHX36, DHX8, DHX9, DIAPH1, DIDO1, DIMT1, DIS3, DKC1, DLAT, DLST, DNAAF5, DNAJA1, DNAJA2, DNAJA3, DNAJB11, DNAJB12, DNAJB4, DNAJB6, DNAJC10, DNAJC11, DNAJC13, DNAJC19, DNAJC2, DNAJC7, DNM1L, DNM2, DNMT1, DNPEP, DPM1, DPM3, DPYSL2, DRG1, DSC1, DSG1, DSG2, DSP, DSTN, DUSP23, DUSP3, DUT, DYNC1H1, DYNC1I2, DYNC1LI1, DYNLL1, DYNLRB1, EBNA1BP2, EBP, ECE1, ECEL1, ECH1, ECHS1, ECI2, ECPAS, ECSIT, EDC3, EDC4, EDF1, EEF1A1, EEF1A2, EEF1B2, EEF1D, EEF1E1, EEF1G, EEF2, EFEMP1, EFHD2, EFTUD2, EGFR, EHD1, EIF1AX, EIF2A, EIF2AK2, EIF2B1, EIF2B2, EIF2B3, EIF2B4, EIF2B5, EIF2S1, EIF2S2, EIF2S3, EIF3A, EIF3B, EIF3C, EIF3D, EIF3E, EIF3F, EIF3G, EIF3H, EIF3I, EIF3J, EIF3K, EIF3L, EIF4A1, EIF4A3, EIF4B, EIF4E, EIF4G1, EIF5, EIF5A, EIF5B, EIF6, ELAVL1, ELOB, ELOC, ELOVL5, ELP1, EMC1, EMC10, EMC2, EMC3, EMC4, EMC7, EMC8, EMD, EMG1, EML4, ENG, ENO1, ENY2, EPB41L2, EPHB4, EPHX1, EPRS1, ERAL1, ERGIC1, ERGIC2, ERGIC3, ERH, ERLIN1, ERLIN2, ERMP1, ERO1A, ERP29, ERP44, ESYT1, ESYT2, ETF1, ETFB, EWSR1, EXOC4, EXOC5, EXOSC1, EXOSC10, EXOSC4, EXOSC5, EXOSC6, EXOSC7, EXOSC8, EXOSC9, EZR, FABP5, FADS1, FADS3, FAF1, FAF2, FAM120A, FAM162A, FAM3C, FAM91A1, FANCI, FAR1, FARP1, FARSA, FARSB, FAS, FASN, FASTKD4, FAU, FBL, FBN2, FBXO22, FBXO3, FDFT1, FDPS, FEN1, FERMT2, FH, FHL1, FHL2, FHL3, FKBP10, FKBP4, FKBP8, FLG, FLG2, FLII, FLNA, FLNB, FLOT1, FLOT2, FLYWCH2, FMR1, FN3K, FN3KRP, FNDC3A, FNDC3B, FOXRED1, FRG1, FSCN1, FTSJ3, FUBP1, FUBP3, FUS, FXR1, FXR2, G3BP1, G3BP2, G6PD, GADD45GIP1, GALK1, GALNT1, GALNT2, GALNT6, GALNT7, GANAB, GAPDH, GAPVD1, GART, GBA1, GBE1, GBF1, GCAT, GCLC, GCLM, GCN1, GDAP1, GDI2, GEMIN4, GEMIN5, GFPT1, GGCT, GGCX, GHITM, GLCE, GLE1, GLG1, GLOD4, GLRX3, GLUD1, GMDS, GMPS, GNA11, GNA13, GNAI1, GNAI2, GNAI3, GNAS, GNB1, GNB1L, GNB2, GNB4, GNG12, GNG5, GNL2, GNL3, GNL3L, GOLGA4, GOLGB1, GOLIM4, GOLM1, GOLT1B, GOSR1, GOSR2, GOT2, GPAA1, GPATCH1, GPATCH4, GPD2, GPHRB, GPI, GPRC5A, GPS1, GPX8, GRB2, GRWD1, GSDME, GSPT1, GSR, GSTM3, GSTP1, GTF2I, GTF3C1, GTF3C2, GTF3C3, GTF3C5, GTPBP4, H1-10, H1-2, H2AC18, H2AC6, H2AZ2, H2BC3, H2BC9, H3-7, H3C1, H4C1, HACD2, HACD3, HACL2, HADHA, HADHB, HAGH, HAT1, HAX1, HBA1, HCCS, HCFC1, HDAC1, HDAC10, HDAC2, HDAC6, HDGF, HDLBP, HEATR1, HECTD1, HELLS, HEXIM1, HINT1, HK1, HK2, HM13, HMGB1, HMGN2, HMOX2, HNRNPA0, HNRNPA1, HNRNPA2B1, HNRNPA3, HNRNPAB, HNRNPC, HNRNPD, HNRNPDL, HNRNPF, HNRNPH1, HNRNPH2, HNRNPH3, HNRNPK, HNRNPL, HNRNPLL, HNRNPM, HNRNPR, HNRNPU, HNRNPUL1, HNRNPUL2, HP1BP3, HPDL, HPRT1, HRNR, HSD17B10, HSD17B12, HSD17B4, HSDL1, HSDL2, HSP90AA1, HSP90AB1, HSP90B1, HSPA14, HSPA1A, HSPA2, HSPA4, HSPA4L, HSPA5, HSPA8, HSPA9, HSPB1, HSPBP1, HSPD1, HSPE1, HSPH1, HTATIP2, HUWE1, IARS1, ICAM1, IDH3B, IFI16, IFITM1, IGF2BP1, IGF2BP2, IGF2BP3, IGF2R, IGFBP4, IGSF8, IK, IKBIP, ILF2, ILF3, ILK, IMMT, IMP3, IMPDH2, INF2, INPPL1, INTS3, IPO11, IPO4, IPO5, IPO7, IPO8, IPO9, IQGAP1, ISCU, ISG15, ISOC2, ITGA1, ITGA5, ITGAV, ITGB1, ITPR1, ITPR3, ITPRIP, IVNS1ABP, JAGN1, JUP, KARS1, KCTD3, KDM1A, KHDRBS1, KHSRP, KIAA2013, KIDINS220, KIF11, KIF2A, KIF2C, KIF4A, KIF5B, KLC1, KNTC1, KPNA1, KPNA2, KPNA4, KPNB1, KPRP, KRT1, KRT10, KRT14, KRT16, KRT17, KRT18, KRT19, KRT2, KRT31, KRT33B, KRT5, KRT6A, KRT7, KRT77, KRT78, KRT8, KRT80, KRT81, KRT9, KTN1, KYNU, L1CAM, LAMB1, LAMC1, LAMP1, LAMP2, LAMTOR1, LANCL1, LANCL2, LARP1, LARP4, LARS1, LAS1L, LASP1, LBR, LCLAT1, LDHA, LDHB, LDLR, LETM1, LGALS1, LGALS3, LGALS3BP, LGALS7, LIMA1, LIN7C, LMAN1, LMAN2, LMAN2L, LMNA, LMNB1, LMNB2, LONP1, LPCAT1, LPCAT3, LRPPRC, LRRC40, LRRC59, LSG1, LSM12, LSM14A, LUC7L, LUC7L2, LYAR, LYPLA2, LYSMD2, M6PR, MACF1, MACROD1, MACROH2A1, MAD2L1, MAGED2, MAGOH, MAGT1, MAN1B1, MAN2A1, MAOB, MAP2K3, MAP4, MAP7, MAPK1, MARCKS, MAT2A, MAT2B, MATR3, MBOAT7, MBP, MCAM, MCAT, MCCC2, MCM2, MCM3, MCM4, MCM5, MCM6, MCM7, MCMBP, MCU, MDH1, MDH2, MDN1, MED1, METAP2, METTL2A, MFF, MFN1, MFN2, MGAT2, MGMT, MGST1, MGST3, MIA2, MIA3, MICOS13, MIF, MKI67, MLEC, MLKL, MLST8, MMS19, MOCOS, MOGS, MON2, MOV10, MPC2, MPDU1, MPHOSPH10, MPZL1, MRE11, MRPL11, MRPL14, MRPL15, MRPL17, MRPL18, MRPL2, MRPL22, MRPL23, MRPL24, MRPL28, MRPL37, MRPL38, MRPL39, MRPL4, MRPL43, MRPL44, MRPL48, MRPL49, MRPL53, MRPL55, MRPL57, MRPS16, MRPS17, MRPS22, MRPS30, MRPS34, MRPS9, MRTO4, MSH2, MSH6, MSI2, MSN, MSRB3, MT2A, MTA2, MTAP, MTCH1, MTCH2, MTDH, MTFP1, MTHFD1, MTHFD1L, MTOR, MTPN, MTREX, MTX1, MTX2, MVB12A, MVP, MYBBP1A, MYCBP, MYCBP2, MYD88, MYH10, MYH14, MYH9, MYL12B, MYL3, MYL6, MYO1B, MYO1C, MYO1E, MYOF, MYPN, NACA, NADK2, NAMPT, NAP1L1, NAP1L4, NAPA, NARF, NARS1, NASP, NAT10, NAXE, NBDY, NBN, NCAPD2, NCAPG, NCAPH, NCBP1, NCBP2, NCDN, NCEH1, NCKAP1, NCLN, NCSTN, NDC1, NDUFA10, NDUFA11, NDUFA12, NDUFA13, NDUFA2, NDUFA5, NDUFA8, NDUFA9, NDUFAF2, NDUFAF3, NDUFAF4, NDUFB1, NDUFB10, NDUFB11, NDUFB3, NDUFB4, NDUFB5, NDUFB6, NDUFB7, NDUFB9, NDUFC2, NDUFS1, NDUFS2, NDUFS3, NDUFS5, NDUFS6, NDUFS7, NDUFS8, NDUFV1, NDUFV2, NEDD8, NEK9, NELFB, NFIB, NFKB2, NFXL1, NGDN, NHP2, NIBAN2, NIFK, NIP7, NIPSNAP1, NKAPL, NKRF, NME1, NME2, NMT1, NNMT, NNT, NOC2L, NOC3L, NOC4L, NOL10, NOL3, NOL6, NOL9, NOMO2, NONO, NOP14, NOP16, NOP2, NOP56, NOP58, NOP9, NOSIP, NPC1, NPEPL1, NPEPPS, NPLOC4, NPM1, NPM3, NPTN, NR2F1, NR3C1, NRAS, NRDC, NSA2, NSDHL, NSF, NSUN2, NT5C3A, NT5DC2, NTMT1, NTPCR, NUBP1, NUCLEOLIN, NUDC, NUDCD1, NUDT16L1, NUDT21, NUFIP2, NUMA1, NUP107, NUP133, NUP153, NUP155, NUP160, NUP188, NUP205, NUP210, NUP214, NUP35, NUP43, NUP85, NUP88, NUP93, NUP98, NXF1, OAT, OCIAD1, OCIAD2, ODR4, OGDH, OGFR, OGT, OLA1, OPA1, ORMDL1, OSBP, OSBPL8, OTUB1, OXA1L, P4HA1, P4HB, PA2G4, PABPC1, PABPC4, PABPN1, PACSIN3, PAF1, PAICS, PAK1IP1, PALLD, PAM16, PANK4, PAPSS1, PAPSS2, PARK7, PARN, PARP1, PARS2, PBRM1, PBXIP1, PC, PCBP1, PCBP2, PCID2, PCMT1, PCNA, PCYOX1, PCYT1A, PDCD11, PDCD2L, PDCD4, PDCD6, PDCD6IP, PDE12, PDE3A, PDHA1, PDHB, PDIA3, PDIA4, PDIA6, PDS5A, PDS5B, PDXDC1, PEBP1, PEF1, PELO, PELP1, PES1, PEX14, PEX16, PEX3, PFAS, PFDN1, PFDN2, PFDN4, PFDN5, PFKL, PFKM, PFKP, PFN1, PFN2, PGAM1, PGAM5, PGD, PGK1, PGLS, PGP, PGRMC1, PGRMC2, PHB1, PHB2, PHF5A, PHF6, PHGDH, PHKB, PI4K2A, PIGK, PIGS, PIGT, PIGU, PIK3R4, PIP, PITHD1, PITPNB, PKM, PKN2, PKP3, PLA2G4A, PLAA, PLCD3, PLD1, PLEC, PLIN3, PLIN4, PLK1, PLOD1, PLOD2, PLOD3, PLPBP, PLRG1, PLS3, PLXNB2, PML, PMPCB, PNN, PNO1, PNPLA6, PNPO, PODXL, PODXL2, POLA1, POLD2, POLD3, POLDIP2, POLDIP3, POLR1C, POLR1G, POLR2A, POLR2B, POLR2H, PON2, POP1, POR, PPA1, PPAN, PPAT, PPFIA1, PPIA, PPIB, PPIG, PPIL2, PPM1G, PPME1, PPP1CA, PPP2CA, PPP2R1A, PPP2R2A, PPP2R5D, PPP4C, PPP4R3A, PPP6C, PPP6R3, PPT1, PRAF2, PRDX1, PRDX2, PRDX3, PRDX4, PRDX5, PRDX6, PREB, PRIM2, PRKAA1, PRKAR2A, PRKCSH, PRKDC, PRKRA, PRMT1, PRMT3, PRMT5, PROCR, PRPF19, PRPF3, PRPF38A, PRPF38B, PRPF4, PRPF40A, PRPF6, PRPF8, PRPS1, PRPSAP1, PRRC1, PRRC2C, PRSS21, PRSS56, PSAP, PSMA1, PSMA3, PSMA4, PSMA5, PSMA6, PSMA7, PSMB1, PSMB3, PSMB4, PSMB5, PSMC1, PSMC2, PSMC3, PSMC4, PSMC5, PSMC6, PSMD1, PSMD11, PSMD12, PSMD13, PSMD14, PSMD2, PSMD3, PSMD4, PSMD5, PSMD6, PSMD7, PSMD8, PSMD9, PSME1, PSME2, PSME3, PTBP1, PTBP3, PTDSS1, PTGES2, PTGES3, PTGFRN, PTMA, PTMS, PTPMT1, PTPN1, PTPN11, PTPN2, PTPRF, PTRH2, PUF60, PUM1, PUM3, PURA, PURB, PVR, PWP1, PWP2, PXDN, PYCR2, PYCR3, PYGL, QRICH1, QSOX2, RAB10, RAB11B, RAB14, RAB18, RAB1A, RAB1B, RAB21, RAB24, RAB27A, RAB2A, RAB30, RAB31, RAB32, RAB34, RAB35, RAB3GAP1, RAB5A, RAB5B, RAB5C, RAB6A, RAB7A, RAB8A, RAB8B, RAB9A, RABAC1, RAC1, RACGAP1, RACK1, RAD21, RAD50, RAE1, RALA, RALY, RAN, RANBP1, RANBP2, RANBP9, RANGAP1, RAP1A, RAP1B, RARS1, RBBP4, RBBP7, RBM10, RBM12, RBM14, RBM25, RBM28, RBM39, RBM4, RBM8A, RBMX, RCC2, RCN1, RCN2, RDH10, RDH11, RDH14, RDX, RECQL, REEP4, REEP5, RELA, RER1, RETSAT, RFC2, RFC3, RFC4, RFC5, RFT1, RHEB, RHOA, RHOB, RHOF, RHOG, RHOT1, RHOT2, RICTOR, RIF1, RIMOC1, RIPK3, RMDN3, RMP64, RNF121, RNF213, RNH1, RNMT, RNPEP, RNPS1, RO60, ROBO1, ROCK2, ROMO1, RPA1, RPF2, RPL10, RPL10A, RPL11, RPL12, RPL13, RPL13A, RPL14, RPL15, RPL17, RPL18, RPL18A, RPL19, RPL21, RPL22, RPL23, RPL23A, RPL24, RPL26, RPL27, RPL27A, RPL28, RPL29, RPL3, RPL30, RPL31, RPL32, RPL34, RPL35, RPL35A, RPL36, RPL36A, RPL37A, RPL38, RPL4, RPL5, RPL6, RPL7, RPL7A, RPL7L1, RPL8, RPL9, RPLP0, RPLP1, RPLP2, RPN1, RPN2, RPP30, RPS10, RPS11, RPS12, RPS13, RPS14, RPS15, RPS15A, RPS16, RPS17, RPS18, RPS19, RPS2, RPS20, RPS21, RPS23, RPS24, RPS25, RPS26, RPS27, RPS27A, RPS27L, RPS28, RPS29, RPS3, RPS3A, RPS4X, RPS5, RPS6, RPS6KA3, RPS7, RPS8, RPS9, RPSA, RRAS2, RRBP1, RRM1, RRP1, RRP12, RRP15, RRP1B, RRP8, RRS1, RSL1D1, RSL24D1, RTCB, RTF2, RTN3, RTN4, RTRAF, RUVBL1, RUVBL2, S100A10, S100A11, S100A13, S100A16, S100A4, S100A6, S100A7, S100A8, S100A9, SACK1A, SACM1L, SAFB, SAMM50, SAP18, SAR1A, SARNP, SART1, SART3, SCAMP1, SCAMP2, SCAMP3, SCARB1, SCARB2, SCCPDH, SCD, SCFD1, SCRIB, SCYL1, SDCBP, SDHA, SDHB, SEC11A, SEC13, SEC16A, SEC22B, SEC23A, SEC23B, SEC23IP, SEC24A, SEC24C, SEC24D, SEC31A, SEC61A1, SEC61B, SEC61G, SEC62, SEC63, SEH1L, SEL1L, SERBP1, SERPINB1, SERPINB12, SERPINB3, SERPINB6, SERPINH1, SET, SF1, SF3A1, SF3A2, SF3A3, SF3B1, SF3B2, SF3B3, SF3B4, SF3B5, SF3B6, SFN, SFPQ, SFXN1, SFXN3, SGPL1, SH3GL1, SHC1, SHKBP1, SHMT2, SHTN1, SIAH1, SIGMAR1, SIN3A, SIRT5, SKIC2, SKIC3, SKIC8, SKP1, SLC12A7, SLC16A1, SLC16A3, SLC16A7, SLC1A3, SLC1A5, SLC25A1, SLC25A10, SLC25A11, SLC25A12, SLC25A13, SLC25A19, SLC25A20, SLC25A22, SLC25A24, SLC25A3, SLC25A32, SLC25A4, SLC25A5, SLC25A6, SLC27A2, SLC2A1, SLC2A3, SLC30A1, SLC35A4, SLC35B2, SLC38A1, SLC39A10, SLC39A14, SLC3A2, SLC4A7, SLC67A1, SLC7A1, SLC7A2, SLC7A5, SLIRP, SLTM, SMAD2, SMAP1, SMARCA4, SMARCA5, SMARCC1, SMARCC2, SMARCE1, SMC1A, SMC2, SMC3, SMC4, SMCHD1, SMN1, SMNDC1, SMPD4, SMU1, SNAP23, SNCA, SND1, SNRNP200, SNRNP40, SNRNP70, SNRPA, SNRPA1, SNRPB, SNRPB2, SNRPC, SNRPD1, SNRPD2, SNRPD3, SNRPE, SNRPF, SNTB1, SNU13, SNW1, SNX1, SNX2, SNX27, SNX5, SNX6, SNX9, SOAT1, SOD1, SON, SORT1, SPART, SPATS2, SPCS1, SPCS2, SPCS3, SPRR1A, SPRR2D, SPTAN1, SPTBN1, SPTBN2, SPTLC1, SPTLC2, SQSTM1, SREK1IP1, SRP14, SRP54, SRP68, SRP72, SRP9, SRPK1, SRPRA, SRPRB, SRRM1, SRRM2, SRRT, SRSF1, SRSF10, SRSF11, SRSF2, SRSF3, SRSF5, SRSF6, SRSF7, SRSF9, SSB, SSBP1, SSR1, SSR3, SSR4, SSRP1, STAG2, STAT1, STAT3, STAT5B, STEAP3, STEAP4, STEEP1, STIM1, STIP1, STK26, STMN1, STOM, STOML2, STRAP, STRN3, STT3A, STT3B, STX12, STX16, STX4, STX5, STX6, STX7, STX8, STXBP3, SUB1, SUGP2, SUGT1, SUMO2, SUN1, SUN2, SUPT16H, SUPT5H, SUPT6H, SURF1, SURF4, SYMPK, SYNCRIP, SYNGR2, SYNJ2BP, TAF15, TAGLN2, TALDO1, TAP1, TAP2, TARDBP, TARS1, TARS2, TASOR, TBC1D10B, TBC1D15, TBC1D4, TBCD, TBL1XR1, TBL2, TBL3, TCEA1, TCERG1, TCOF1, TCP1, TDRD3, TECR, TELO2, TEX10, TFAM, TFCP2, TFIP11, TFRC, THEM6, THOC1, THOC2, THOC3, THOC5, THOC6, THRAP3, TIGAR, TIMM10, TIMM13, TIMM23B, TIMM29, TIMM44, TIMM50, TIMM9, TIMMDC1, TK1, TKT, TLE3, TLN1, TM9SF1, TM9SF2, TM9SF3, TM9SF4, TMA16, TMCO1, TMED1, TMED10, TMED2, TMED3, TMED4, TMED5, TMED7, TMED9, TMEM106B, TMEM109, TMEM11, TMEM126A, TMEM161A, TMEM165, TMEM205, TMEM209, TMEM214, TMEM223, TMEM237, TMEM33, TMEM43, TMEM65, TMOD3, TMPO, TMSB10, TMSB4X, TMT1A, TMTC3, TMX1, TNPO1, TNPO2, TNPO3, TNS1, TNS3, TOMM22, TOMM40, TOMM70, TOP1, TOP2A, TOR1AIP1, TOR1AIP2, TP53BP1, TPD52, TPD52L2, TPI1, TPM3, TPM4, TPR, TRA2A, TRA2B, TRAP1, TRAPPC5, TRIM25, TRIM28, TRIM32, TRIM33, TRIM47, TRIM65, TRIP10, TRIP13, TRIP6, TRIR, TRMT10C, TRMT112, TRMT1L, TSG101, TSLIG3A, TSLIG3B, TSPAN13, TSPAN3, TSPAN6, TSPO, TSR1, TTC1, TTC27, TTLL12, TUBA1B, TUBA1C, TUBA4A, TUBB, TUBB2A, TUBB3, TUBB4B, TUBB6, TUBB8, TUBG1, TUBGCP2, TUBGCP3, TUBGCP4, TUFM, TUT4, TXLNG, TXN, TXNDC12, TXNDC17, TXNDC5, TXNL1, TXNRD1, U2AF1, U2AF2, U2SURP, UBA1, UBA2, UBA5, UBA6, UBAC2, UBAP2L, UBE2D3, UBE2L3, UBE2M, UBE2N, UBE2O, UBE3C, UBR4, UBR5, UBXN1, UBXN4, UCHL5, UCK2, UFL1, UGDH, UGGT1, UMPS, UNC45A, UPF1, UPF3B, UPP1, UQCC2, UQCR10, UQCRB, UQCRC1, UQCRC2, UQCRFS1, UQCRH, UQCRQ, URB1, USE1, USO1, USP10, USP15, USP24, USP39, USP5, USP7, USP9X, UTP14A, UTP18, UTP20, UTP4, VAC14, VAMP3, VAMP7, VAMP8, VANGL1, VAPA, VAPB, VARS1, VAT1, VBP1, VCL, VCP, VDAC1, VDAC2, VDAC3, VIM, VIRMA, VKORC1, VKORC1L1, VPS28, VPS35, VPS37B, VPS45, VPS4A, VTI1B, WARS1, WASF2, WASHC5, WDHD1, WDR12, WDR18, WDR26, WDR3, WDR36, WDR43, WDR45B, WDR46, WDR74, WDR75, WDR77, WFS1, WLS, WRNIP1, XAB2, XPO1, XPO5, XPO7, XPOT, XRCC5, XRCC6, XRN2, XXYLT1, YARS1, YBX1, YBX3, YEATS4, YIF1A, YIPF5, YME1L1, YRDC, YTHDC1, YTHDF2, YWHAB, YWHAE, YWHAG, YWHAH, YWHAQ, YWHAZ, ZC3H14, ZC3H15, ZC3HAV1, ZC3HAV1L, ZFPL1, ZFR, ZMPSTE24, ZNF207, ZNF326, ZW10, ZYX

Column: 44319_2023_43_MOESM2_ESM.xlsx-Stress_Granules-Gene_Name
Genes (78): ADAR, AGO2, ATXN2L, CAPRIN1, CDC5L, DDX1, DDX47, DDX6, DHX30, DKC1, DSP, DSTN, EFTUD2, EIF2S2, EIF3A, EIF4E, EIF4G1, ELAVL1, FAM120A, FLNB, FMR1, FTSJ3, FUBP3, FUS, FXR1, FXR2, G3BP1, G3BP2, HNRNPA3, HNRNPH2, HNRNPUL1, HSPA9, IGF2BP1, IGF2BP2, IGF2BP3, KHDRBS1, KIF23, LARP1, LARP4, LMNA, LSM14A, MAGED1, MAP4, MCM4, MKI67, MOV10, NONO, NUFIP2, PABPC4, PGAM5, PRDX6, PRRC2A, PRRC2C, PTBP3, PUM1, PUM2, PURA, PURB, RTCB, SPATS2, SYNCRIP, TIAL1, TNPO1, TRIM25, TRIM56, TSLIG3A, TUFM, UBA1, UBAP2, UBAP2L, UPF1, USP10, USP5, VCP, YTHDF1, YTHDF2, YWHAQ, ZC3HAV1
